Paper: PMC11387809
Gene lists read by software from the paper's tables and supplementary files (Rummagene). Names were converted to human gene symbols, whatever the organism studied; row order is not kept.

Column: mmc1.xlsx-per_paper-Unnamed_7; mmc3.xlsx-PRIMER-Unnamed_1
Genes (36): DICER1 RNASEH2B CHEK2 BLM PALB2 KMT5B CDC73 TP53 DIS3L2 PMS2 CTNNB1 ZFHX3 BMI1 UBA1 BBS2 TUBGCP6 CTC1 CREBBP PRMT7 FANCA DYNC1H1 SDHB MUTYH ABCC2 PAX8 SMARCAL1 STIL ATM MYCN CHL1 LTBP3 OBSL1 VCAN KLF10 BRCA2 SMAD3
